Paper: PMC12184169 (part 6 of 9)
Gene lists read by software from the paper's tables and supplementary files (Rummagene). Names were converted to human gene symbols, whatever the organism studied; row order is not kept.

Column: KCCY_A_2402191_SM0083.xlsx-CCL218-LowGene3
Genes (1428): AAK1, ABAT, ABCA1, ABCA5, ABCC1, ABCC3, ABCC5, ABCD1, ABI2, ABL1, ACAA1, ACACA, ACAD9, ACADVL, ACER3, ACIN1, ACLY, ACOT7, ACOT8, ACOX1, ACSF3, ACSL5, ACSS1, ACTG1, ACTL6A, ACTN1, ACTN4, ACTR1A, ACTR3B, ADAM17, ADARB1, ADCY3, ADCY5, ADIPOR1, ADK, ADPGK, ADRA2A, ADRM1, AGL, AHCY, AIFM1, AK1, AKAP5, AKAP6, AKAP8, AKAP8L, AKAP9, AKR1B10, AKR1C3, AKT1, AKT1S1, AKT2, ALAD, ALDH1A1, ALDH1L1, ALG13, ALG3, ALG5, ALKBH4, AMBRA1, ANAPC2, ANAPC5, ANAPC7, ANK3, ANKRD11, ANXA1, ANXA3, ANXA9, AP1AR, AP1S1, AP2A1, AP2A2, AP2M1, AP3D1, APC, APC2, APEX1, APLN, APOE, APRT, AQP2, AQP3, AQP5, AQP7, AREG, ARF1, ARF3, ARFIP2, ARFRP1, ARHGEF2, ARL2, ARNT, ARPC1B, ARPC4, ARRB1, ARRB2, ARSG, ARV1, ASF1A, ASRGL1, ATF5, ATF6B, ATG12, ATG16L2, ATG2A, ATG2B, ATG4B, ATIC, ATOH1, ATOX1, ATP11A, ATP1B3, ATP2C2, ATP6V0A1, ATP6V0D1, ATP6V1B1, ATP6V1D, ATP6V1F, ATP6V1G1, ATR, ATXN7L3, AURKB, AXIN1, B3GALT6, B4GALT3, B4GALT7, BAD, BAG1, BAK1, BANF1, BATF2, BAX, BAZ1B, BBS1, BCAM, BCAR1, BCAS3, BCL2L1, BCL3, BCL6, BCR, BEND3, BGN, BIK, BIN3, BLOC1S2, BLOC1S3, BMP1, BMP4, BORA, BPGM, BRCA1, BRCC3, BRD4, BRMS1, BTN2A2, BUD31, BYSL, C1QBP, C1QTNF1, C1QTNF3, C2CD4C, C4BPB, CACNA1D, CACNA1H, CACNA2D2, CACNB3, CAD, CADM4, CALM1, CALR, CAMK1D, CAMK2B, CAPN10, CAPRIN2, CAPZB, CARD9, CARM1, CASP10, CASP2, CASP3, CASP6, CASP8, CASP9, CAT, CAV1, CBFB, CBX8, CC2D2A, CCDC14, CCDC40, CCDC66, CCDC85B, CCM2, CCNE1, CCNL2, CCT2, CCT5, CCT7, CD24, CD320, CD44, CD55, CD58, CD74, CDC14A, CDC25A, CDC25B, CDC42EP3, CDC6, CDK1, CDK5, CDK5R1, CDK5RAP3, CDK6, CDK8, CDK9, CDKN2A, CDKN2B, CEBPA, CELF1, CELSR1, CENPW, CEP72, CEP89, CERS2, CFL1, CFL2, CFTR, CHAC2, CHAMP1, CHCHD4, CHD1, CHD7, CHD8, CHDH, CHMP2A, CHMP4A, CHORDC1, CHRM3, CLASP1, CLCF1, CLDN1, CLDN2, CLN3, CLN6, CLP1, CLSTN3, CLTC, CLU, CNDP2, CNKSR1, CNKSR3, CNOT2, CNOT3, CNOT6, COG1, COL16A1, COL27A1, COMT, COPE, COQ4, CORO1A, COX5A, COX5B, CPAP, CPLX1, CPSF1, CPSF3, CREB3L1, CREBBP, CRIP1, CRIPT, CRIPTO, CRLS1, CROT, CRYZ, CSGALNACT1, CSK, CSNK1G2, CSNK2B, CSPG4, CST3, CSTF2, CSTF3, CTBP2, CTC1, CTDNEP1, CTDP1, CTNS, CTR9, CTSC, CTSE, CTSH, CUL1, CUL3, CUX1, CWC27, CXADR, CXCL11, CXCR4, CXXC1, CXXC4, CYB5A, CYB5R1, CYFIP1, CYLD, CYP24A1, CYP27A1, CYP27B1, CYP4F12, CYTH2, DAB2, DAGLA, DAP, DAPK3, DBI, DCTN1, DCTN2, DDB1, DDC, DDHD1, DDX20, DDX31, DDX5, DEAF1, DERL2, DFFA, DFFB, DHFR, DHPS, DICER1, DIS3, DIS3L, DKC1, DKK1, DLL4, DMPK, DNAAF19, DNAJB6, DNAJC10, DNAJC19, DNAJC2, DND1, DNLZ, DNM1L, DNMT1, DNMT3A, DNMT3B, DOK7, DPAGT1, DPEP1, DPY30, DRAP1, DSCC1, DTD1, DUSP14, DUSP22, DUSP6, DUSP7, DVL3, DYNC1H1, DYNC1LI1, DYNC2H1, DYNLT1, DYRK1B, E2F1, E2F4, ECHS1, EDN1, EEF2, EFNA2, EFNB2, EHD1, EHD4, EIF2B1, EIF2B2, EIF2B4, EIF2B5, EIF2D, EIF3H, EIF3I, EIF4EBP2, EIF5A, ELAC2, ELF5, ELK1, ELL3, ELMO1, ELMO2, ELOVL6, EMD, EMP2, ENG, ENO3, EP300, EPHA2, EPHB3, EPM2AIP1, EPS8, EPS8L2, ERAP1, ERCC1, ERCC3, ERCC4, ERCC6, EREG, ERN1, ERN2, ESRRA, ETS1, ETV2, ETV4, EXOC6, EXOSC10, EXOSC2, EXOSC3, EXOSC4, EXOSC5, EXOSC6, EXOSC8, EXOSC9, EZH2, F12, F2R, FAIM2, FANCL, FBL, FBXO9, FBXW5, FBXW8, FDX1, FEN1, FER, FFAR2, FGD3, FGF19, FGF9, FGFBP3, FGFR2, FGFR3, FGFR4, FGFRL1, FH, FIG4, FIS1, FJX1, FKBP1A, FKBP8, FKRP, FLNA, FLT3LG, FLVCR1, FMNL3, FNBP1L, FOLR1, FOXA1, FOXA2, FOXJ1, FOXO4, FOXP1, FOXQ1, FPGS, FRAS1, FRAT1, FSCN1, FTH1, FURIN, FUS, FUT2, FUT4, FXN, FYN, FZD1, FZD2, G6PC3, G6PD, GAA, GADD45A, GADD45GIP1, GALE, GALNS, GALNT5, GANAB, GAPDHS, GAR1, GATA2, GATA3, GBA2, GBF1, GCDH, GCH1, GCHFR, GCNT2, GDF11, GFI1, GGCT, GGT1, GINS3, GJA3, GJB2, GLRX, GLUD1, GLUL, GLYCTK, GMDS, GMFG, GMIP, GMPR2, GNA12, GNAI1, GNAI2, GNAS, GNB2, GNG5, GNL3, GNPDA2, GNPTG, GOLGA2, GORASP1, GOT1, GOT2, GPD1L, GPR37, GPRC5A, GPS1, GPX1, GPX2, GRIN1, GRK4, GSK3A, GSK3B, GSTO1, GSTT1, GTF2F1, GTF2F2, GTF2H1, GTF2H4, GTPBP8, GUK1, GYG1, HBEGF, HDAC2, HDAC4, HDDC3, HGS, HIF1A, HIF1AN, HIPK2, HM13, HMBS, HMGA1, HMGA2, HMGB1, HMGCS2, HNF1B, HNRNPA0, HNRNPA1, HNRNPK, HNRNPU, HOMER1, HOXA10, HOXA11, HOXA2, HOXA3, HOXB7, HOXB8, HOXB9, HPCA, HPRT1, HPSE, HSD17B10, HSD17B4, HSF1, HSP90AA1, HSPA2, HSPA4, HSPA5, HSPA8, HSPB1, HSPD1, HSPH1, HTRA2, HUS1, HYAL2, HYAL3, HYOU1, IBA57, ID2, IDH3B, IDH3G, IDUA, IFITM2, IFT20, IFT25, IFT81, IFT88, IGF1R, IKBKB, IKBKE, IKBKG, IL17RB, IL18BP, IL4R, ILK, IMPDH1, ING5, INO80, INPP5E, INPP5J, INPPL1, INTS4, IRAK1, IRF3, IRF7, IRS1, IRS2, IRX5, ISL1, ISL2, ITFG2, ITGA1, ITGA2, ITGB1BP1, ITGB4, ITPA, ITPR2, JPH1, JUND, JUP, KANK1, KAT2A, KAT5, KAT6A, KATNB1, KCNH2, KCNJ11, KCNMB3, KCNQ4, KCTD13, KDM2B, KDM4A, KDM6B, KEAP1, KHDRBS1, KIDINS220, KIF13A, KIF3C, KLC2, KLC3, KLF15, KMT2D, KPNA1, KRAS, KRT17, KYNU, L3MBTL3, LAMB1, LAMC1, LAMP1, LAMTOR1, LATS2, LCK, LCMT2, LETM1, LFNG, LGALS3BP, LGR4, LIG3, LIG4, LIMK1, LIMS2, LIN7C, LMF1, LMNA, LMO4, LPCAT3, LPXN, LSM1, LTB4R, LTBR, MAD1L1, MAEA, MAF1, MAGI2, MAGOH, MAP1LC3A, MAP2K3, MAP2K6, MAP2K7, MAP3K7, MAP4K2, MAP6D1, MAPK7, MAPK8, MAPK8IP3, MAPKAP1, MAPKAPK5, MAVS, MBD2, MBTPS1, MC1R, MCCC1, MCCC2, MCEE, MCM3, MCM7, MCM8, MCOLN1, MCRS1, MDFI, MDK, MDM2, MECOM, MECP2, MED1, MED12, MED21, MED28, MED4, MEGF8, MEIS1, MEIS2, MEN1, MEPCE, MEST, MET, METTL3, MEX3D, MFF, MGAT4B, MGLL, MICAL2, MIDN, MIS12, MITD1, MLH3, MLKL, MLST8, MMGT1, MMRN2, MNAT1, MOGAT3, MON1A, MORF4L2, MREG, MRM1, MRPL15, MRPL38, MSH3, MSH6, MSN, MTA2, MTAP, MTHFD2L, MTIF3, MTOR, MUC16, MUC2, MUTYH, MVK, MYADM, MYBBP1A, MYBL2, MYC, MYD88, MYH10, MYL6B, MYLK, MYO7A, N4BP2L2, NAA15, NAA16, NACA, NADK, NAPA, NBEAL2, NBN, NCBP2, NCDN, NCK2, NCOA1, NCOA2, NCOA5, NCOR1, NDRG2, NDRG4, NDUFA2, NDUFB10, NDUFB11, NDUFB9, NDUFS3, NEDD4L, NF1, NFIB, NFKB1, NFKBIA, NFKBIB, NHERF1, NIPAL1, NIPSNAP1, NISCH, NLGN2, NLN, NME1, NME4, NME6, NMT1, NMUR2, NNMT, NOP10, NOP2, NOP56, NOSTRIN, NOTCH1, NOX1, NPAS2, NPFFR1, NPHP1, NPM1, NPM2, NPR2, NQO1, NR0B2, NR1H3, NR4A2, NR5A2, NRAS, NSDHL, NSFL1C, NSMCE2, NTHL1, NUBP1, NUBP2, NUCLEOLIN, NUDT15, NUDT16, NUDT5, NUDT9, NUMA1, NUMBL, NUP214, NUP62, NUP98, OAS1, OAZ1, ODC1, OGDH, OGFOD1, OGT, ONECUT2, ORC5, ORMDL2, OSBPL5, OSR1, OSR2, OTUB1, OTUD5, OVOL2, P4HB, PA2G4, PABPC1, PABPC1L, PABPC4, PABPN1, PACS2, PAF1, PAICS, PALM, PANX1, PARK7, PARVA, PAWR, PAX8, PBLD, PC, PCBD2, PCGF1, PCID2, PCNA, PDCD6, PDE3B, PDE7A, PDHA1, PDHB, PDK4, PDX1, PEA15, PELI3, PEMT, PEX1, PEX14, PEX16, PFAS, PFKFB2, PFKM, PFN1, PGAM5, PGAP2, PGF, PGP, PHACTR4, PHB1, PHB2, PHF14, PHF23, PHKA2, PHKG2, PHLPP1, PIBF1, PICK1, PIGG, PIGL, PIK3AP1, PIK3C2A, PIK3R1, PIK3R2, PIK3R3, PIN1, PINX1, PIP4K2A, PIP5K1C, PITPNA, PITX1, PKD2, PKD2L1, PLA2R1, PLB1, PLCB3, PLCB4, PLCD3, PLCG1, PLEC, PLEKHG2, PLK2, PLTP, PLXNA2, PLXNA3, PLXNB1, PMM2, PNKP, PNP, PNPLA2, PNPLA6, PNPLA8, PNPO, PNPT1, POGLUT1, POLA2, POLB, POLR1A, POLR1B, POLR1C, POLR1G, POLR2A, POLR2D, POLR2E, POLR2G, POLR2J, POLR2L, POLR3E, POLR3G, POLR3H, POMT2, POP7, POR, POU3F1, PPCDC, PPIF, PPIL2, PPL, PPP1R15A, PPP1R9B, PPP2R1A, PPP2R1B, PPP2R2D, PPP3CA, PPP4C, PPT1, PRCP, PRDX1, PRDX6, PRELID1, PRKACA, PRKACB, PRKAG1, PRKAG2, PRKAR1A, PRKAR1B, PRKCG, PRKDC, PRKX, PRMT1, PRMT7, PROM1, PROX1, PRPF19, PSEN2, PSENEN, PSMA7, PSMB2, PSMC2, PSMC3, PSMD11, PSMG2, PTBP1, PTDSS2, PTGS2, PTPMT1, PTPN11, PTPN2, PTPN23, PTPN6, PTPRF, PTRH2, PTTG1IP, PVR, PYCARD, PYCR1, RAB11B, RAB13, RAB17, RAB1B, RAB7A, RAB7B, RAC1, RAC2, RAC3, RAD17, RAD50, RAD51C, RAD51D, RAMP1, RAN, RANBP2, RANBP3, RAPGEF1, RAPGEF3, RARA, RASA3, RASGRF2, RASL10B, RB1, RBBP4, RBBP8, RBM14, RBM19, RBM28, RBM4, RBMX, RBP4, RC3H1, RCAN1, RCC1, RCC2, RDH10, RDH11, RDH14, RELA, RELB, RFC2, RFC3, RFNG, RFX2, RFX3, RFX5, RGS10, RGS19, RGS2, RHBDF2, RHEB, RHOT2, RIPK2, RIPK3, RND1, RNF126, RNF207, RNF40, RNF6, RNPS1, RPA2, RPGRIP1L, RPIA, RPL13A, RPL17, RPL35, RPL5, RPL6, RPL7, RPLP0, RPS11, RPS14, RPS15, RPS19, RPS27A, RPS3, RPS6, RPS6KB1, RPS8, RPSA, RPTOR, RRAS2, RRS1, RSAD2, RSL1D1, RTF1, RTN4, RTN4RL2, RUVBL1, RUVBL2, S100A4, S1PR2, SARDH, SARS2, SASH1, SATB1, SAV1, SBDS, SCAMP5, SCP2, SCYL2, SDC3, SEC11C, SEC13, SEC14L1, SEC31A, SEC61A1, SEH1L, SEMA3A, SEMA4A, SEMA6C, SERPINB5, SERPINH1, SESN1, SET, SETD2, SF1, SF3B4, SFPQ, SFXN4, SFXN5, SH2B1, SHARPIN, SHC1, SHH, SHMT1, SIGIRR, SIGLEC15, SIRT2, SIRT6, SIRT7, SKIL, SKP2, SLC19A1, SLC19A2, SLC1A1, SLC20A1, SLC25A12, SLC25A29, SLC25A33, SLC25A39, SLC26A1, SLC26A2, SLC27A1, SLC27A4, SLC29A3, SLC30A7, SLC35A2, SLC35B4, SLC35C1, SLC35D2, SLC37A3, SLC38A2, SLC38A5, SLC38A7, SLC39A3, SLC3A2, SLC44A3, SLC44A5, SLC4A4, SLC75A1, SLC7A2, SLIRP, SLITRK6, SMAD1, SMAD3, SMARCA4, SMARCC2, SMARCD1, SMARCD2, SMARCD3, SMPD2, SMPD4, SMURF1, SMURF2, SMYD2, SNAP23, SNAPIN, SNF8, SNRPD3, SNRPE, SNRPG, SNW1, SOAT1, SOD1, SORBS2, SOS1, SOS2, SOX4, SOX9, SP5, SPHK2, SPINK1, SPINK5, SPOP, SPPL2B, SPR, SPTBN2, SQSTM1, SRD5A1, SRF, SRGAP2, SRI, SRM, SRRT, SRSF1, SRSF6, SSBP3, SSR4, SSTR5, ST3GAL1, ST3GAL5, ST6GALNAC1, STARD10, STARD13, STAT3, STAT5B, STIM1, STIP1, STK11, STK25, STK36, STK4, STK40, STRA6, STRAP, STUB1, STX10, STX16, STX2, STX4, STX7, STXBP4, SUGT1, SULF2, SUMO1, SUOX, SUPT6H, SUPT7L, SURF1, SUV39H2, SYCP2, SYMPK, SYNCRIP, SYNE1, SYNE2, SYS1, SYTL5, SYVN1, TAF12, TALDO1, TANK, TAOK2, TBC1D30, TBCB, TBCE, TBK1, TBX6, TCF3, TCF7, TCHP, TDG, TEAD3, TEAD4, TECPR1, TECR, TERF2, TESC, TFAP2A, TFAP4, TFDP1, TGFB1, TGFB2, TGIF2, TGM2, THOC1, THRAP3, TICAM1, TIMM10, TIPE3, TKT, TMEM33, TMEM64, TNFRSF12A, TNFSF15, TNIP2, TNPO2, TNPO3, TNRC18, TOLLIP, TOM1L1, TOR1A, TP53BP1, TP53INP1, TP73, TPM1, TPM3, TPM4, TPP1, TRADD, TRAF3, TRIAP1, TRIM21, TRIM28, TRIM5, TRIP13, TRIT1, TRNP1, TRRAP, TSC1, TSC2, TSG101, TSPAN6, TTC21A, TTC8, TTLL5, TUBG1, TUBGCP2, TUBGCP4, TUSC2, TWF2, TXK, TXN, TYK2, U2AF2, UBA52, UBAC2, UBASH3B, UBB, UBE2E1, UBE2G2, UBE2L3, UBE2M, UBE2N, UBE2O, UBE2Q1, UBIAD1, UBQLN4, UBTF, UBXN1, UCK1, UCKL1, UGGT2, UGT1A8, UHRF1, ULK3, UMPS, UNC13B, UNG, UPF1, UPP1, UQCR11, UROD, USF1, USP47, UST, UTRN, UVRAG, VAC14, VAMP5, VAMP8, VANGL2, VAV2, VCP, VHL, VIL1, VPS11, VPS13A, VPS28, VPS33A, VPS37C, VPS53, VTI1A, WASF1, WDR1, WDR43, WDR45, WDR5, WDR77, WDR81, WFS1, WNK1, WNK2, WNK4, WNT10A, WNT11, WWC1, XPA, XPC, XPR1, XYLB, YARS2, YES1, YKT6, YTHDF2, YWHAG, ZBTB17, ZC3H12A, ZC3H8, ZDHHC17, ZFAND6, ZFPM1, ZGPAT, ZNF207, ZNF335, ZNF385A, ZNF503, ZP3

Column: KCCY_A_2402191_SM0083.xlsx-CCL218-LowGene4
Genes (1667): AACS, ABAT, ABCA1, ABCC1, ABCC3, ABCD3, ABL1, ABL2, ACAA1, ACACA, ACADM, ACADVL, ACER2, ACER3, ACOXL, ACP1, ACP2, ACSL5, ACTB, ACTG1, ACTN1, ACTN4, ACTR1A, ACVR2B, ADAM17, ADAMTS7, ADCY3, ADCY5, ADCY7, ADH1C, ADH5, ADK, ADNP, ADPGK, ADRA2A, ADRM1, AFMID, AGBL3, AGMAT, AGPAT2, AHCTF1, AHCY, AHRR, AIFM1, AK1, AKAP1, AKAP5, AKAP6, AKAP8, AKR1C3, AKT1, AKT1S1, AKT2, ALDH1A1, ALDH1L1, ALDOC, ALG2, ALG3, ALG5, ALG8, AMBRA1, AMH, AMIGO1, ANAPC2, ANAPC4, ANAPC5, ANG, ANK3, ANKRD11, ANKRD17, ANKRD50, ANO9, ANXA1, ANXA13, ANXA3, ANXA5, AP1M1, AP2A1, AP3D1, AP4S1, APC2, APEX1, API5, APIP, APOE, APOLD1, APP, APRT, AQP2, AQP3, AQP5, ARF1, ARFGEF1, ARFRP1, ARHGAP4, ARHGDIA, ARHGEF5, ARL13B, ARL2, ARNT, ARPC1B, ARPC4, ARPC5L, ARRB1, ARRB2, ARV1, ARVCF, ASCL2, ASF1A, ATF1, ATF3, ATF5, ATF6B, ATG12, ATG16L2, ATG2A, ATL3, ATM, ATOH1, ATOH8, ATP11A, ATP1A1, ATP1B3, ATP2A1, ATP6V0A1, ATP6V0D1, ATP6V1B1, ATP6V1D, ATP6V1F, ATP6V1G1, ATRX, AURKAIP1, AURKB, AVIL, AXIN1, B3GALT6, B3GAT3, B4GALT2, BACE2, BAD, BAG3, BAK1, BANF1, BAP1, BAX, BBC3, BBS1, BBS9, BCAM, BCAN, BCAP31, BCAR1, BCDIN3D, BCL2L1, BCL2L11, BCL3, BCL6, BCR, BCS1L, BET1, BGN, BHLHE40, BICD1, BIN1, BIN3, BIRC6, BLOC1S2, BLOC1S3, BLZF1, BMAL1, BMI1, BMP1, BMP4, BMPR2, BPGM, BRCA1, BRD4, BRMS1, BRSK1, BTG2, BTRC, BUD31, BYSL, C1QBP, C1QTNF1, C1QTNF3, C2CD2L, C4BPB, CABLES2, CACNA1H, CACNA2D2, CACNB1, CACNB3, CACNG4, CADM4, CALM1, CALR, CAMK1D, CAMK2B, CAMK2D, CAMKMT, CAPZB, CARD9, CARM1, CASP2, CASP3, CASP6, CASP9, CAT, CAV1, CBL, CBR1, CBX2, CC2D2A, CCDC40, CCDC78, CCM2, CCNB1IP1, CCNE1, CCNH, CCT2, CCT5, CCT6A, CCT7, CD24, CD44, CD55, CD63, CD74, CDC14A, CDC16, CDC25A, CDC25B, CDC37, CDC42, CDC42EP2, CDC6, CDCA5, CDK1, CDK2, CDK5, CDK5R1, CDK6, CDK8, CDK9, CDKN2A, CDKN2B, CEACAM1, CEBPA, CEBPB, CELF1, CELSR1, CENPF, CEP290, CEP43, CEP72, CERS2, CFH, CFL1, CFLAR, CFTR, CHCHD3, CHD1, CHD7, CHERP, CHMP1A, CHMP2A, CHMP4A, CHPF2, CHRM3, CHRNB1, CLASP1, CLASP2, CLCF1, CLDN1, CLDN15, CLIP3, CLN3, CLN6, CLP1, CLPB, CLSPN, CLSTN3, CLTA, CLTC, CLU, CMTM3, CMTM7, CNN2, CNNM4, CNOT12, CNP, CNTROB, COASY, COG1, COL27A1, COMMD7, COMT, COPS5, COPS6, COPS8, COQ9, CORO1A, COX17, COX5B, COX7C, COX8A, CPLX1, CPSF3, CPSF4, CPSF6, CPSF7, CRCP, CREB3L1, CREBBP, CRIP1, CRIPTO, CRK, CROCC, CROT, CRYZ, CSGALNACT1, CSK, CSNK1G2, CSNK2B, CSPG4, CSRP1, CSTF2, CSTF3, CTBP1, CTC1, CTDP1, CTNS, CTR9, CTSH, CTSZ, CUL1, CUL3, CUTC, CUX1, CXCL11, CXCR4, CYBA, CYLD, CYP24A1, CYP27A1, CYP27B1, CYP2B6, CYP4V2, D2HGDH, DAGLA, DAGLB, DAPK3, DAZAP1, DBN1, DCTD, DCTN1, DCTN2, DCUN1D2, DDB1, DDC, DDIT3, DDOST, DDX20, DDX28, DDX3X, DDX41, DDX5, DEAF1, DERL2, DFFB, DGAT1, DGKH, DGKQ, DHFR, DHODH, DHRS2, DHX34, DICER1, DIMT1, DIS3, DKC1, DKK1, DLAT, DLG1, DLL4, DMPK, DNA2, DNAAF19, DNAH1, DNAH5, DNAJB11, DNAJB6, DNAJC12, DNAJC15, DNAJC2, DNAJC9, DNM1L, DNMT1, DNMT3A, DNMT3B, DOCK5, DOK7, DOLPP1, DPAGT1, DPM2, DPY19L3, DPY30, DROSHA, DUS3L, DUSP22, DUSP6, DVL3, DYNC1H1, DYNC1LI1, DYNC2H1, DYNLT1, E2F1, E2F3, E2F4, EBP, ECI1, EDEM1, EDEM2, EDN1, EEF1E1, EEF1G, EEF2, EHD1, EHMT1, EIF2AK4, EIF2B4, EIF3F, EIF3J, EIF3M, EIF4G1, EIF5A2, EIF6, ELF4, ELFN1, ELL3, ELOVL6, EMD, EMP2, ENAH, ENDOG, ENG, ENSA, ENTPD4, EPC1, EPHA2, EPHB3, EPM2AIP1, EPN1, EPOR, ERCC1, ERCC3, EREG, ERLEC1, ERLIN1, ERN1, ESRRA, ETS1, ETV4, EXOC4, EXOSC10, EXOSC2, EXOSC3, EXOSC4, EXOSC5, EXOSC6, EXOSC8, EXOSC9, EZH2, F2R, FAM111A, FARSB, FASN, FBL, FBXL3, FBXO31, FBXW8, FDX1, FEN1, FER, FFAR2, FGD3, FGF19, FGF9, FGFBP3, FGFR2, FGFR3, FGFR4, FGFRL1, FHIP1B, FIG4, FJX1, FKBP1A, FLNA, FLOT2, FLT3LG, FLVCR1, FMN1, FOLR1, FOSL1, FOXA1, FOXA2, FOXC1, FOXJ1, FOXO1, FOXO4, FOXP1, FPGS, FSCN1, FTO, FURIN, FUS, FUT2, FXN, FXR2, FXYD5, FYN, FZD2, FZD3, FZD5, G6PD, GAA, GABARAP, GADD45GIP1, GALK1, GALNT5, GALT, GANAB, GAPDHS, GAR1, GART, GATA2, GATC, GBA2, GBF1, GCAT, GCC1, GCDH, GCH1, GCHFR, GCNT2, GDF11, GDPD5, GEN1, GGCT, GGT1, GINS2, GIPC1, GIPR, GJA3, GJB2, GLI2, GLMN, GLRX, GLUD1, GLUL, GMDS, GMPR2, GNA11, GNA13, GNAI1, GNAI2, GNAS, GNB1, GNB2, GNE, GNPAT, GNPDA1, GNPNAT1, GNPTG, GOLGA2, GOLPH3, GOT1, GOT2, GPAM, GPRC5A, GPX1, GRB10, GRHL3, GRIN1, GRIN2D, GRINA, GRK4, GRN, GSK3A, GSK3B, GSTK1, GSTO1, GTF2F2, GTF2H1, GTF2H4, GTF2IRD1, GTF3C5, GTPBP4, GTPBP8, GUK1, GYG1, HAS2, HBEGF, HDAC2, HDAC4, HDAC8, HEBP2, HELB, HEMK2, HES1, HGS, HIBCH, HIF1A, HIF1AN, HINT1, HIP1, HIPK2, HJURP, HLA-C, HM13, HMBS, HMGA1, HMGA2, HMGB1, HMGB2, HMGCS2, HNF1A, HNF1B, HNRNPA1, HNRNPAB, HNRNPC, HNRNPD, HNRNPK, HNRNPR, HNRNPU, HOXA11, HOXA2, HOXA3, HOXA7, HOXB3, HPDL, HPSE, HRH1, HSD17B10, HSD17B12, HSD17B4, HSF1, HSH2D, HSP90AA1, HSPA2, HSPA4, HSPA5, HSPA8, HSPB1, HSPD1, HSPG2, HSPH1, HTRA2, HUWE1, HYAL2, HYAL3, ICMT, ID1, ID2, IDH3G, IFITM1, IFITM2, IFITM3, IFT140, IFT20, IFT56, IFT88, IGF1R, IHH, IKBKB, IKBKE, IKBKG, IL17RB, IL4R, IL6ST, ILK, IMPDH1, INPP5J, INPP5K, INPPL1, INTS6, IRAK1, IRF3, IRF7, IRS1, IRS2, ISCU, ISL1, ITGA1, ITGA2, ITGA3, ITGA6, ITGA7, ITGB1BP1, ITM2B, ITPR2, IVD, IWS1, JAG1, JAK1, JAK2, JARID2, JMJD6, JUND, JUP, KANK1, KAT2A, KAT2B, KAT5, KATNB1, KCNAB2, KCNH2, KCNJ11, KCTD13, KCTD17, KDM1B, KDM2B, KDM4A, KDM6B, KEAP1, KHK, KIAA0753, KLC3, KLF15, KLF16, KLK6, KPNA1, KPNB1, KRAS, KRT17, KRT8, KYNU, LAMA5, LAMB1, LAMP1, LAMTOR1, LAMTOR2, LATS2, LCK, LCLAT1, LCMT1, LDB1, LDHB, LEO1, LFNG, LGALS9, LGR4, LGR5, LIG4, LIMK1, LMNA, LMO4, LPAR2, LPCAT3, LPCAT4, LPXN, LRIG1, LRP6, LRRK1, LRTOMT, LSM1, LSM10, LSM4, LTBR, LXN, MACF1, MAD2L2, MAGI2, MAGOH, MAK16, MAN2B2, MAP1LC3A, MAP1S, MAP2K6, MAP2K7, MAP3K11, MAP3K12, MAP3K3, MAP4K2, MAPDA, MAPK1, MAPK7, MAPK8, MAPK8IP3, MAPKAP1, MAPKAPK5, MARS2, MAT2A, MAVS, MAX, MBD3, MCCC1, MCL1, MCM3, MCM7, MCOLN1, MCRS1, MDFI, MDH2, MDK, MECOM, MECP2, MED1, MED12, MED21, MED24, MEGF8, MEIS1, MEIS2, MEN1, MEST, METRNL, METTL21A, METTL3, MFF, MFGE8, MGAT2, MGAT5, MGLL, MGST1, MGST2, MICAL2, MID1, MIS12, MKKS, MKS1, MLH3, MLST8, MLXIPL, MLYCD, MMADHC, MMP24, MMRN2, MORF4L2, MPG, MPZL1, MRPL15, MRPL23, MRPL39, MRPL9, MSH3, MSH6, MSN, MSRA, MSRB2, MTA2, MTAP, MTCH2, MTG1, MTHFD2L, MTIF2, MTOR, MUC2, MUTYH, MYADM, MYBBP1A, MYBL2, MYC, MYD88, MYH10, MYL6B, MYLK, MYO10, MYO7A, NAA15, NAA20, NAA60, NAB1, NACA, NADK, NAE1, NAGK, NAGLU, NAPA, NAT10, NBN, NCAPD3, NCBP1, NCBP2, NCK2, NCKAP5L, NCOA1, NCOA6, NCOR1, NCOR2, NDEL1, NDOR1, NDRG4, NDUFA10, NDUFA2, NDUFAF2, NDUFB10, NDUFB11, NDUFB9, NDUFS3, NEDD4L, NEDD8, NEIL1, NEO1, NET1, NF1, NFAT5, NFATC3, NFIB, NFKB1, NFKB2, NFKBIA, NFKBID, NHERF1, NIPA2, NIPAL3, NLGN2, NLN, NME1, NME4, NME6, NMI, NMUR2, NOC2L, NOL6, NOP10, NOP56, NOTCH1, NOX1, NOXA1, NPM1, NPM2, NPR2, NPRL3, NQO1, NR0B2, NR1D1, NR1H2, NR1H3, NR4A2, NR5A2, NRARP, NSD1, NSMCE2, NT5E, NTHL1, NTSR1, NUBP1, NUCLEOLIN, NUDT16, NUDT5, NUMA1, NUMBL, NUP155, NUP160, NUP188, NUP214, NUP62, NUP98, NUTF2, OAT, OAZ1, OBSCN, OGDH, OGG1, OGT, ONECUT2, OPN3, ORAI1, ORAI2, ORC2, ORMDL1, OSR1, OSTM1, OTUB1, OTUD5, OVGP1, OVOL2, OXA1L, P4HB, PABPC1L, PACS2, PAICS, PALM, PANK2, PANX1, PARD6A, PARK7, PARP1, PARP10, PARP3, PARVA, PAWR, PAX8, PAX9, PBLD, PBX1, PC, PCBD2, PCCB, PCID2, PCNA, PCSK6, PCSK9, PCYT1A, PDCD6, PDE3B, PDE4D, PDE7A, PDHA1, PDHB, PDHX, PDK4, PDLIM7, PDPK1, PDS5B, PDSS1, PDX1, PEA15, PEMT, PEX1, PEX14, PEX16, PFAS, PFKFB2, PFN1, PGF, PGP, PHACTR4, PHB1, PHB2, PHF23, PHKA2, PHKG2, PHLDA1, PHPT1, PI4K2A, PIBF1, PIGG, PIGL, PIGM, PIH1D1, PIK3AP1, PIK3C2A, PIK3CA, PIK3R1, PIK3R2, PIK3R3, PIN1, PINX1, PIP4K2A, PIP5K1C, PITX1, PKD2, PLA2G15, PLA2G4F, PLA2G6, PLA2R1, PLCB3, PLCB4, PLCD3, PLCG1, PLCL2, PLD6, PLEKHA7, PLEKHG2, PLK2, PLOD3, PLRG1, PLTP, PLXNA1, PLXNA2, PLXNA3, PLXNB1, PMVK, PNP, PNPLA2, PNPT1, POFUT1, POGLUT1, POLB, POLR1B, POLR1C, POLR2A, POLR2D, POLR2E, POLR2G, POLR2H, POLR2J, POLR2L, POLR3C, POLR3G, POMT2, PON3, POR, PORCN, POU2F1, PPARG, PPCDC, PPIA, PPIC, PPIF, PPIL4, PPM1F, PPM1G, PPOX, PPP1CA, PPP1R14B, PPP1R15A, PPP1R9B, PPP2CA, PPP2R1A, PPP2R1B, PPP2R3B, PPP2R5B, PPP3CA, PPP3R1, PPP4C, PPT1, PRDM4, PRDX1, PRDX2, PRDX5, PRDX6, PRELID1, PRKAB1, PRKACA, PRKACB, PRKAG1, PRKAG2, PRKAR1A, PRKAR1B, PRKCG, PRKCI, PRKD2, PRKX, PRMT1, PRMT7, PROM1, PROX1, PRPF19, PRPF39, PSMA7, PSMB2, PSMC2, PSMC3, PSMC4, PSMC5, PSMD14, PSMD3, PSMD4, PSMD8, PTDSS1, PTDSS2, PTGES2, PTGS2, PTPN1, PTPN11, PTPN14, PTPN2, PTPN6, PVR, PYCARD, PYCR1, QTGAL, RAB15, RAB17, RAB1B, RAB35, RAB3A, RAB7B, RAC1, RAC2, RAC3, RAD1, RAD50, RAD51C, RAD51D, RAF1, RALA, RAMP1, RAN, RANBP1, RANBP2, RAP1GAP, RAPGEF3, RARA, RARRES2, RASA3, RASL10B, RB1, RB1CC1, RBBP4, RBBP8, RBCK1, RBL1, RBM14, RBM4, RBMX, RBP4, RBPMS, RC3H1, RCC2, RDH10, RDH11, RELA, RELB, RERE, RFC2, RFC3, RGS10, RGS2, RHBDF2, RHEB, RHOC, RHOD, RHOG, RHOQ, RHOT2, RINT1, RIPK2, RIPK3, RIT1, RNASEH2B, RND1, RNF10, RNF126, RNF207, RNF220, RNF34, RNF40, RNF8, RNLS, RNPEPL1, RNPS1, ROCK2, ROM1, RPGR, RPGRIP1L, RPIA, RPL13A, RPL15, RPL17, RPL3, RPL38, RPL5, RPS10, RPS15, RPS18, RPS19, RPS24, RPS27A, RPS3, RPS4X, RPS6, RPS6KA1, RPS6KA4, RPS6KB1, RPS7, RPSA, RPTOR, RRAS2, RREB1, RRM1, RRP12, RRP8, RRS1, RSAD1, RSU1, RTF1, RTN4, RTN4RL2, RUNDC1, RUVBL1, RUVBL2, S100A13, S1PR2, SAMHD1, SASH1, SATB1, SAV1, SBNO2, SCFD1, SCNN1A, SCP2, SCYL2, SDC3, SDCBP, SDF2L1, SDR16C5, SEH1L, SEMA3A, SEMA3F, SEMA4A, SEMA4C, SEMA6C, SENP2, SENP6, SERPINB8, SERPINH1, SETDB1, SETMAR, SF1, SFN, SFPQ, SFXN4, SH2B1, SH3D19, SH3PXD2B, SHARPIN, SHC1, SHH, SHMT1, SIGIRR, SIGLEC15, SIGMAR1, SIPA1L3, SIRT2, SIRT3, SIRT6, SIRT7, SKI, SKIL, SKP2, SLC10A3, SLC12A2, SLC12A9, SLC14A1, SLC19A1, SLC19A2, SLC1A7, SLC25A12, SLC25A20, SLC25A22, SLC25A26, SLC25A33, SLC25A39, SLC26A1, SLC26A2, SLC27A1, SLC27A4, SLC27A5, SLC29A2, SLC2A6, SLC30A7, SLC31A1, SLC35A2, SLC35C1, SLC35D2, SLC35H1, SLC37A3, SLC37A4, SLC38A1, SLC38A5, SLC38A7, SLC39A13, SLC39A3, SLC39A4, SLC39A8, SLC3A2, SLC43A1, SLC44A3, SLC44A5, SLC5A6, SLC7A2, SLC7A5, SLC9A8, SLITRK6, SLX4, SMAD6, SMARCA4, SMARCAD1, SMARCC2, SMARCD3, SMC5, SMPD2, SMPD4, SMPDL3B, SMUG1, SMURF1, SNAI1, SNAP23, SNAPIN, SNCG, SNF8, SNRNP70, SNRPD3, SNRPE, SNRPG, SNW1, SNX12, SNX17, SOAT1, SOD1, SORBS2, SORD, SOS1, SOS2, SOX4, SOX9, SPAG1, SPAST, SPG7, SPHK2, SPPL2B, SPR, SPRED2, SPRY4, SPTBN2, SPTBN4, SPTBN5, SQSTM1, SRF, SRI, SRR, SRRT, SRSF6, SRSF7, ST3GAL1, ST3GAL2, ST6GALNAC1, ST6GALNAC4, ST6GALNAC6, STARD13, STAT1, STAT3, STAT5B, STAT6, STIM2, STK11, STK4, STK40, STMN3, STOML2, STRA6, STRAP, STUB1, STX2, STX4, STX8, STXBP1, STXBP2, SULF2, SULT1A1, SULT2B1, SUMO1, SUOX, SUPT16H, SUPT6H, SUPV3L1, SURF1, SURF4, SYCP2, SYF2, SYK, SYNCRIP, SYNE1, SYS1, SYTL4, SYTL5, SYVN1, SZT2, TADA3, TAF10, TAF5L, TAF8, TANK, TAOK2, TARBP2, TARDBP, TBC1D16, TBK1, TBPL1, TCF3, TCF7, TCTN1, TDG, TEAD2, TERF1, TERF2, TERF2IP, TES, TESC, TFAP4, TFDP1, TFF1, TGFB1, TGFB2, TGIF1, TGIF2, TGM2, THBS3, THEM4, THOC1, TICAM1, TIMM17B, TIMM44, TIMM50, TIMM8B, TIMP1, TIPE3, TIPIN, TIRAP, TJAP1, TJP1, TJP2, TK2, TLN1, TLR4, TMED9, TMEM109, TMEM201, TNFAIP1, TNFRSF12A, TNFRSF1A, TNIP2, TNRC6A, TNRC6C, TOLLIP, TOR1A, TP53I3, TP73, TPM1, TPM3, TPPP, TRA2B, TRADD, TRAF2, TRAF3, TRAF4, TRAP1, TRDMT1, TRIAP1, TRIM13, TRIM16, TRIM21, TRIM35, TRIM37, TRIM5, TRIO, TRIOBP, TRIP6, TRMT5, TRMT6, TRMT61A, TRNT1, TRPM5, TRRAP, TSC1, TSC2, TSEN54, TSG101, TTLL5, TUBA1A, TUBA4A, TUBB3, TUBB4B, TUBG1, TUBG2, TUBGCP2, TUBGCP4, TUBGCP6, TUT1, TWF2, TXK, TXN, TYMS, U2AF2, UBA52, UBA6, UBAC2, UBASH3B, UBB, UBE2C, UBE2D1, UBE2D4, UBE2L3, UBE2N, UBE2O, UBL4A, UBQLN4, UBXN1, UCKL1, UGT1A8, ULBP3, UMPS, UNC119, UNC13B, UNG, UPP1, UQCRQ, UROD, UROS, USF1, USF2, UST, UVRAG, UXS1, UXT, VAMP5, VAMP8, VANGL2, VAV2, VCP, VDAC1, VEZF1, VIL1, VMP1, VPS16, VPS28, VPS33A, VPS37B, VPS37C, VPS72, VTI1B, WASF1, WASL, WDR43, WDR5, WDR77, WDR81, WDR82, WFS1, WHAMM, WIPI1, WIPI2, WNK4, WNT11, WNT2B, WWOX, XKR8, XPA, XPC, XPO7, XRCC2, XRCC5, XYLB, YES1, YKT6, YRDC, YWHAB, YWHAG, YWHAH, YY1, ZC3H12A, ZC3H8, ZC3HAV1, ZC3HC1, ZDHHC16, ZDHHC17, ZDHHC21, ZFHX3, ZFPM1, ZFYVE16, ZGPAT, ZMPSTE24, ZMYND11, ZNF207, ZNF22, ZNF268, ZNF335, ZNF385A, ZNF580, ZP3, ZW10, ZYX
